Paper: PMC8059806 (part 12 of 52)
Gene lists read by software from the paper's tables and supplementary files (Rummagene). Names were converted to human gene symbols, whatever the organism studied; row order is not kept.

Column: pone.0249406.s001.xlsx-544a-Unnamed_1
Genes (1976): A2ML1, AARD, ABAT, ABCA4, ABCB7, ABCG1, ABHD5, ABHD6, ABR, ACADL, ACADS, ACBD4, ACBD7, ACO1, ACOT11, ACOT13, ACP3, ACSL1, ACSS1, ACTB, ACVR1, ACYP2, ADAM12, ADCY2, ADGRL4, ADH5, ADK, ADORA1, ADPGK, ADRM1, ADSS1, AEBP2, AFF1, AFG1L, AGGF1, AGO1, AGO2, AGPAT4, AGPAT5, AHCYL2, AIF1L, AIG1, AK3, AKAP1, AKAP10, AKAP8, AKR1B1, ALDH1L1, ALDH3B1, ALDH7A1, ALDH8A1, ALG2, ALG6, ALKBH2, ALOX12, ALS2CL, AMD1, AMDHD1, AMIGO1, AMMECR1, AMT, ANAPC15, ANAPC16, ANGEL2, ANGPT2, ANGPTL2, ANGPTL7, ANK3, ANKIB1, ANKMY2, ANKRD1, ANKRD13A, ANKRD17, ANKRD27, ANKRD40, ANKRD42, ANKRD54, ANKRD6, ANKS1A, ANKS6, ANO4, ANOS1, ANXA1, ANXA5, AOC3, AP1G2, AP3M1, APBA2, APBB1, APLF, APOBEC3A, APOD, APOF, APPBP2, APPL2, AQP1, ARF1, ARFGAP2, ARFGEF1, ARFIP1, ARFRP1, ARHGAP29, ARHGEF3, ARHGEF4, ARIH1, ARL6, ARL6IP5, ARL6IP6, ARMC6, ARMC7, ARPC5L, ARPP19, ARPP21, ARRB1, ARRDC2, ARRDC4, ARVCF, AS3MT, ASAP1, ASB16, ASB2, ASB3, ASCC2, ASH1L, ASZ1, ATF3, ATG13, ATG14, ATN1, ATOH8, ATP1B4, ATP2A2, ATP6V0D2, ATP6V0E2, ATP6V1B2, ATP6V1D, ATP6V1G1, ATXN2L, ATXN7L1, ATXN7L3, ATXN7L3B, AVIL, AZIN1, B3GALNT2, B3GAT3, B3GNT2, B3GNT3, B4GALNT1, B4GALT4, B4GALT7, BANF1, BATF3, BAZ1B, BBOF1, BBX, BCAN, BCAS1, BCDIN3D, BCL2, BCL2L14, BCL2L2, BCL7B, BCORL1, BECN1, BEST1, BET1L, BIN3, BIRC5, BLCAP, BLK, BLOC1S2, BLOC1S4, BLOC1S5, BLVRA, BMP1, BMP2, BMP7, BOD1L1, BPGM, BPTF, BRMS1, BTBD19, BTBD8, BTC, BTNL2, BUD23, C10orf67, C1QTNF3, C1QTNF6, C1QTNF7, C1R, C20orf173, C2CD5, C9, CA1, CA3, CA5B, CAB39, CABYR, CACNA1G, CACUL1, CALCRL, CALHM2, CAMK2A, CAMK2B, CAMK2D, CAMK2N2, CAMKV, CAMSAP1, CANX, CAPN2, CAPN3, CAPRIN1, CARD11, CASC3, CASP3, CASP9, CASQ2, CAT, CATSPERT, CAV1, CAVIN1, CBFB, CBS, CBX6, CBY2, CCDC117, CCDC126, CCDC127, CCDC183, CCDC24, CCDC25, CCDC28A, CCDC50, CCDC69, CCDC86, CCDC92, CCDC97, CCK, CCL14, CCM2, CCN5, CCNB1IP1, CCNC, CCNG2, CCNI2, CCNT2, CCR1, CCR4, CCR7, CD14, CD1A, CD200, CD247, CD302, CD46, CD47, CD58, CD86, CD8A, CD8B, CD99, CDAN1, CDC26, CDC42BPG, CDC42SE1, CDC6, CDC7, CDCA7, CDH15, CDH2, CDHR5, CDK20, CDK3, CDKL2, CDKN1A, CDKN2AIP, CDR2, CDS2, CDT1, CDV3, CEACAM19, CELA1, CEMIP2, CEND1, CENPA, CENPC, CENPI, CEP120, CEP135, CEP20, CEP70, CEP85L, CEP97, CERS3, CETN2, CFAP100, CFAP58, CFAP73, CFTR, CGGBP1, CHCHD3, CHD3, CHD5, CHERP, CHGB, CHIC2, CHKA, CHKB, CHMP3, CHMP4B, CHMP7, CHORDC1, CHRNB1, CHST10, CHST12, CHST2, CHSY1, CHUK, CHURC1, CIAO1, CIPC, CKAP2, CLDN18, CLDN2, CLEC1A, CLEC1B, CLGN, CLIC5, CLINT1, CLK2, CLMP, CLYBL, CMC1, CMC4, CMPK1, CNMD, CNN1, CNOT2, CNR2, COBL, COG6, COL11A1, COL17A1, COL23A1, COL27A1, COL4A1, COL6A1, COL6A2, COLGALT1, COMMD10, COMMD9, COPS2, COPS7B, COQ10B, CORO1C, COX10, COX11, COX16, COX19, COX7A2L, CPEB2, CPEB3, CPEB4, CPLANE2, CPM, CPNE3, CPNE8, CPS1, CPT2, CR2, CREBZF, CRHBP, CRISPLD2, CRK, CRLF3, CRLS1, CRP, CSDE1, CSE1L, CSF1R, CSGALNACT1, CSMD3, CSNK1D, CSNK1G3, CSNK2A2, CSTF1, CTCF, CTDSP2, CTNND1, CTNS, CTSA, CTTN, CTTNBP2NL, CUL4B, CUX2, CWC25, CXADR, CXCL12, CXCL2, CXCL6, CYB5R1, CYB5R3, CYGB, CYLD, CYP19A1, CYP27A1, CYP27B1, CYP4V2, CYSLTR2, CYTH4, DAB2, DAP, DAPP1, DBF4, DBNDD1, DBX1, DCAF12, DCAF7, DCAF8, DCLK1, DCP1A, DCPS, DCTD, DCTN3, DCUN1D4, DCXR, DDAH1, DDHD2, DDN, DDX11, DDX23, DDX3Y, DDX5, DDX55, DDX6, DEF6, DEMA1, DENND10, DENND11, DEPDC5, DES, DET1, DFFA, DGAT2, DGKE, DHCR7, DHRS12, DHX58, DIABLO, DIAPH3, DIP2B, DIRAS2, DIXDC1, DKK3, DKK4, DLG3, DLGAP3, DLGAP5, DLL1, DLX1, DLX3, DMAC2L, DMD, DNAH11, DNAI3, DNAJA2, DNAJB6, DNAJB9, DNAJC16, DNAJC18, DNAJC27, DNAJC30, DNAJC6, DNASE1L2, DOCK1, DOK1, DOK2, DOK4, DPH2, DPH6, DPP10, DPT, DPY19L1, DPY30, DPYD, DPYSL3, DR1, DRD2, DRG2, DSC1, DSC3, DSE, DSN1, DTD1, DTNA, DUS1L, DUS4L, DUSP1, DUSP10, DUSP23, DUSP3, DYNC1LI1, E2F6, EAF1, EAPP, ECHDC1, ECI1, EDF1, EFHD2, EFNA2, EFR3A, EFS, EGFR, EI24, EIF1, EIF2AK2, EIF2B2, EIF4EBP3, EIF4G2, EIF4H, EIF5, ELAVL4, ELF5, ELMO3, ELP4, EMC8, EMILIN2, EMX2, ENC1, ENDOD1, ENO2, ENPP4, ENTREP1, EOGT, EPAS1, EPB41L4A, EPHX2, ERAP2, ERBB3, ERCC6L2, ERG, ERGIC2, ERI1, ERLIN2, ERMP1, ERP27, ESD, ESM1, ESRRA, ETFRF1, ETV5, ETV6, EXO5, EXOC3L4, EXOC6, EXTL2, EZH1, F13A1, F2R, F3, FAABTP, FADS2, FAM114A2, FAM13A, FAM151B, FAM167A, FAM168B, FAM216B, FAM32A, FAM53C, FANCD2, FAR2, FAS, FBF1, FBH1, FBP2, FBRS, FBXL12, FBXL16, FBXL2, FBXL20, FBXO22, FBXO36, FBXO7, FBXO8, FCHO2, FCRL1, FES, FEZF2, FGB, FGD5, FGF2, FHL1, FHOD1, FILIP1, FITM2, FKBP5, FKBP9, FKRP, FLNB, FLNC, FMO2, FMO5, FMOD, FMR1, FOCAD, FOXF1, FPGT, FRMD6, FRMD8, FRS3, FSCN1, FSHR, FSTL1, FTO, FUT1, G2E3, GABRP, GADD45G, GALNT14, GALNT15, GALNT16, GALNT6, GAN, GAPT, GAR1, GARIN1B, GARIN2, GAS7, GASK1B, GATA4, GATAD2A, GATB, GBP4, GCDH, GCK, GDAP1, GDI1, GDPD5, GEMIN8, GFI1, GFOD2, GFRA1, GGA1, GIMAP1, GIMAP4, GIMAP7, GINS4, GIT2, GJB2, GJC1, GJC3, GLCE, GLS2, GLTP, GM2A, GMDS, GMNN, GNAI3, GNAL, GNAO1, GNAT2, GNB2, GNG11, GNG4, GNG7, GNPTAB, GOLM2, GOSR2, GPA33, GPAM, GPAT2, GPATCH2, GPATCH3, GPBP1, GPD1, GPHN, GPN3, GPR137, GPR146, GPR21, GPR85, GPRC5A, GPT2, GPX5, GRAMD1C, GRAMD2A, GRB10, GRB7, GRIA2, GRK5, GRPEL1, GRWD1, GSAP, GSG1L, GSKIP, GSN, GSTM1, GTF2A2, GTF2H1, GTF2H3, GUCY2C, GUCY2D, GYS1, H1-4, H2AZ1, H2BC21, H3-3A, H3-5, HABP2, HACE1, HASPIN, HAUS2, HAUS5, HBP1, HCFC2, HCLS1, HDAC6, HEATR6, HEBP1, HEG1, HEMK2, HES2, HES6, HESX1, HILPDA, HIPK1, HIRIP3, HLCS, HMG20A, HMGCR, HMGN2, HNRNPK, HNRNPR, HOOK2, HOXA10, HOXA4, HPCAL4, HPS4, HSD11B1L, HSD11B2, HSD17B4, HSD17B7, HSD3B7, HSDL1, HSPH1, HTR2A, HTR4, HTR5A, HYKK, HYLS1, ICMT, ID2, IDH2, IDO1, IER3IP1, IFFO1, IFIT3, IFT22, IFT38, IFT54, IFT80, IGF2, IGSF11, IKZF2, IL1B, IL20RB, IL22RA1, IL2RA, IL36RN, IL37, IL6, IMMP1L, IMP4, IMPA1, INA, INPP5D, INPP5K, INTS3, INTS4, INTS5, INTS7, INVS, IPO11, IPO8, IQGAP1, IRAG1, IRAK1, IRAK2, IREB2, IRF8, IRX6, ISLR, IST1, ITFG2, ITGA10, ITGA8, ITGAE, ITK, ITPRIP, IVD, IZUMO3, JAKMIP2, JAM2, JAM3, JOSD1, JPH1, JPH3, JTB, JUNB, KANK4, KAT5, KAT7, KBTBD2, KBTBD4, KCNAB3, KCNIP2, KCNJ10, KCNJ2, KCNMB4, KCTD1, KCTD15, KCTD20, KCTD9, KDM1B, KDM3A, KDM4C, KDM8, KHDC4, KHDRBS1, KHDRBS3, KIAA0408, KIAA1143, KIF17, KIF18A, KIF3B, KLF10, KLF4, KLF5, KLF7, KLHDC8B, KLHL27, KLHL29, KLHL31, KLHL40, KLHL7, KLHL8, KLHL9, KLK10, KLK7, KNG1, KPNA1, KRT15, KRT19, KRT40, KRT72, KRT73, KRT78, LACTB2, LAMTOR3, LANCL1, LAPTM4B, LAPTM5, LASP1, LAT, LATS2, LAX1, LDB1, LDLR, LEO1, LEP, LEPROT, LFNG, LGALS12, LHFPL2, LHFPL4, LIF, LIMA1, LIMCH1, LIN52, LIN7C, LIPA, LIX1, LMAN2, LMO2, LMOD3, LONP2, LOXL3, LPAR3, LPAR5, LRATD1, LRATD2, LRBA, LRFN5, LRIG2, LRIG3, LRP11, LRP12, LRP2BP, LRPAP1, LRRC10B, LRRC20, LRRC58, LRRC71, LRRFIP1, LRRK1, LRRTM2, LSM12, LSM14A, LSM6, LTBP2, LY6D, LY6E, LYG2, LYPD1, LYPD6B, LYPLAL1, LYSET, LYSMD3, LYVE1, LYZL4, LZTS3, M6PR, MAB21L4, MACROH2A1, MAGEH1, MAGI3, MAL, MALRD1, MAMDC2, MAMSTR, MAP1LC3A, MAP3K1, MAP3K5, MAP3K7, MAP4K2, MAP4K3, MAP6D1, MAP7D1, MAPK10, MAPK13, MAPK14, MAPK8, MARCHF8, MAT1A, MAT2A, MAT2B, MATR3, MAVS, MBNL2, MBOAT1, MC1R, MC2R, MC4R, MCAM, MCC, MCFD2, MDP1, MECOM, MED11, MED26, MEF2A, MEGF10, MEIS1, MEIS3, MEOX2, MEST, METAP1, METTL1, METTL25B, MFAP3, MFSD6, MFSD8, MGARP, MGAT1, MGRN1, MIA3, MICU2, MIDEAS, MINAR2, MINDY3, MINDY4, MIPOL1, MIS12, MLPH, MLX, MMD2, MOB3A, MOB3B, MOCS2, MON1B, MORN4, MOSPD1, MPDU1, MPDZ, MPV17L2, MPZ, MPZL1, MPZL3, MRAP2, MRAS, MREG, MROH6, MRPL18, MRPL36, MRPL51, MRPL52, MRPL54, MRPL9, MRPS16, MRPS2, MRPS34, MSANTD4, MSH3, MSL3, MSMO1, MSN, MSRB2, MTCH2, MTDH, MTF1, MTFR2, MTMR10, MTMR11, MTMR14, MTMR3, MTMR4, MTSS1, MTUS2, MUC15, MUSK, MVK, MXD1, MXI1, MYD88, MYH7, MYO19, MYO9B, MYOC, MYOM2, N4BP2L1, NAA15, NAA30, NABP1, NACC1, NAIF1, NAP1L4, NAP1L5, NAPB, NAT1, NAT9, NCAPG2, NCEH1, NCF2, NCK2, NCKIPSD, NCOA1, NCS1, NDE1, NDEL1, NDFIP2, NDRG1, NDRG3, NDRG4, NDUFA7, NDUFAF3, NDUFAF6, NDUFB9, NECAP1, NEDD1, NEK4, NELFCD, NELL2, NEMP1, NEMP2, NEU3, NEURL1, NEUROD1, NFE2L2, NFE2L3, NFIA, NIN, NIP7, NIPAL2, NIPBL, NIPSNAP1, NKAPL, NKIRAS2, NKPD1, NKX2-1, NKX2-3, NLE1, NMD3, NMT1, NMT2, NNAT, NOD2, NOP10, NPAT, NQO1, NR0B1, NR2F2, NR4A2, NRCAM, NRIP3, NRROS, NRSN2, NSDHL, NSF, NSG2, NSUN3, NT5C, NTF3, NUBP1, NUDT13, NUDT16L1, NUDT5, NUDT7, NUDT9, NUFIP1, NUP133, NUP153, NUP214, NUPR2, NWD1, NXN, NXNL2, OCRL, OGFOD2, OLFML1, OLR1, OPTC, ORAI1, ORC3, ORC5, ORMDL1, OSBPL2, OSTC, OTUB2, OTUD4, OVGP1, OXTR, P2RY12, P2RY13, P3H2, P4HA3, P4HB, PACSIN2, PAIP1, PAK5, PAK6, PALM2AKAP2, PAN2, PANK3, PAQR8, PARD6G, PARP1, PARP11, PARP14, PARP16, PATZ1, PAXBP1, PCDH1, PCDHA13, PCDHGA2, PCGF5, PCK2, PCMTD2, PCNA, PCSK7, PDCD5, PDGFRL, PDIA3, PDRG1, PDSS2, PEA15, PEAR1, PEF1, PEX11A, PEX11B, PFKFB2, PFKFB3, PFKP, PGAP4, PGK1, PGRMC1, PHACTR1, PHACTR4, PHAX, PHETA2, PHF11, PHF20, PHF20L1, PHF23, PHF3, PHF5A, PHKG1, PHKG2, PHYHIP, PI4K2B, PIAS1, PIEZO2, PIGB, PIGF, PIGK, PIGM, PIGR, PIH1D2, PIK3IP1, PIP5K1A, PISD, PIWIL4, PJA2, PKIB, PKLR, PKM, PLA1A, PLA2G2F, PLAAT1, PLCL2, PLEKHA6, PLEKHB1, PLEKHG4, PLIN2, PLK2, PLK4, PLPP7, PLS3, PLSCR4, PLXDC1, PMM1, PMPCA, PMVK, PNKD, PNN, PNP, PNPO, PNRC1, PNRC2, POC1B, POFUT3, POGK, POLD4, POLDIP2, POLE3, POLG, POLR1A, POLR1D, POLR1E, POLR2D, POLR3GL, POLR3H, POMK, POP4, POU2AF1, POU6F2, PPA2, PPARGC1A, PPFIA4, PPIE, PPIL1, PPM1B, PPP1R16A, PPP1R16B, PPP1R3F, PPP1R8, PPP2R3A, PPP2R5B, PPP2R5C, PRDM1, PRDM6, PRDX6, PREB, PREPL, PREX2, PRIM1, PRKAB1, PRKCQ, PRKCZ, PRMT2, PRNP, PROCR, PRPF39, PRPS1, PRRG2, PRRT1, PRUNE2, PSAPL1, PSEN1, PSMA1, PSMA2, PSMC6, PSMD12, PSME4, PSTPIP2, PTAFR, PTGER4, PTGES2, PTK2, PTN, PTP4A2, PTPA, PTPN2, PTPN5, PTPRC, PTPRK, PTPRU, PTRHD1, PUDP, PXDC1, PYCR1, PYGO2, PYM1, QTMAN, QTRT2, R3HDM2, RAB1A, RAB22A, RAB2A, RAB2B, RAB33B, RAB36, RAB6A, RAB6B, RAB7B, RAB8A, RAB8B, RABEP1, RABGAP1L, RABGEF1, RABL3, RAC2, RAD18, RAD21, RAD23A, RAD23B, RAD51, RAD51AP1, RAD52, RAD9A, RAD9B, RALB, RALBP1, RALGAPB, RANBP10, RANBP3, RANGRF, RAP2A, RAP2C, RAPGEF2, RASD2, RASSF1, RAX2, RB1, RBBP5, RBBP7, RBFOX3, RBM17, RBM34, RBM4, RBM43, RBM45, RCAN1, RCAN3, RCL1, RCSD1, RDH12, RECQL4, RECQL5, REEP2, REEP5, RERG, REXO1, RFC2, RFWD3, RFX1, RFX2, RFX4, RFX7, RGS5, RHBDD1, RHBDD2, RHOC, RHOF, RICTOR, RILPL1, RILPL2, RIMKLB, RIMS2, RIN1, RIPK3, RIPOR1, RIT1, RMND1, RMND5A, RNASEH1, RND1, RND2, RND3, RNF111, RNF125, RNF128, RNF144B, RNF166, RNF175, RNF185, RNF187, RNF207, RNF214, RNF216, RNF43, RNFT1, RORB, RPA2, RPE, RPH3A, RPH3AL, RPL15, RPL21, RPL7, RPL9, RPN1, RPP14, RPRD1A, RPRD1B, RPRM, RPS26, RPS27L, RPS6KA1, RPS6KA4, RPS6KA5, RPSA, RRN3, RRP36, RSL24D1, RSPO3, RSPRY1, RUBCNL, RUNX1T1, RWDD2B, RWDD3, RXRB, S1PR5, SACM1L, SAMD3, SAP18, SAP30BP, SARAF, SARM1, SARS2, SAT2, SATB1, SCAMP5, SCARB2, SCEL, SCML4, SCN4B, SCN8A, SCO1, SCOC, SCRN1, SCYL3, SDC4, SDHAF2, SEC22C, SEC24A, SEC31B, SEC61G, SEC63, SEH1L, SELENOK, SELENON, SELENOT, SEMA4D, SEMA6A, SEMA6D, SENP2, SENP3, SENP6, SEPTIN8, SERINC5, SERPINB6, SERPINE1, SETD6, SETD9, SETX, SF3B1, SFTPC, SFXN2, SFXN3, SGCB, SGK3, SGO1, SGSH, SH2D2A, SH3BGRL3, SH3D19, SHE, SHROOM1, SIDT1, SIDT2, SIK2, SINHCAF, SIRAL2, SIRPA, SIRT1, SIRT4, SIRT6, SIT1, SKA2, SKP1, SLA2, SLAMF1, SLAMF6, SLAMF7, SLC12A5, SLC13A4, SLC16A12, SLC16A5, SLC17A6, SLC18A2, SLC1A4, SLC22A11, SLC25A11, SLC25A13, SLC25A22, SLC25A24, SLC25A25, SLC25A3, SLC25A51, SLC26A4, SLC27A4, SLC33A2, SLC35A3, SLC35E1, SLC35E3, SLC35G1, SLC37A3, SLC38A10, SLC38A2, SLC38A3, SLC38A9, SLC39A14, SLC39A7, SLC44A3, SLC46A1, SLC5A1, SLC5A6, SLC68A1, SLC6A15, SLC6A2, SLC7A14, SLC7A6, SLC7A8, SLC8B1, SLC9A6, SLC9A9, SLCO1A2, SLCO2B1, SLMAP, SLPI, SLTM, SMAD1, SMAD4, SMAD5, SMAD9, SMARCE1, SMG1, SMG5, SMG8, SMPDL3B, SMPX, SMYD1, SMYD2, SMYD5, SNAPC4, SNAPIN, SNCAIP, SNRNP25, SNRPD1, SNX11, SNX18, SNX19, SNX2, SNX20, SNX22, SNX25, SNX4, SOCS5, SORL1, SOX6, SP1, SP140L, SP2, SPAG11B, SPARC, SPATA20, SPIN1, SPINK5, SPINT1, SPN, SPON1, SPON2, SPOP, SPRED1, SPRY1, SPRYD4, SPSB1, SPTBN5, SRD5A1, SREK1, SRGN, SRP72, SRSF2, SRSF6, SRSF9, SS18L1, SSR1, SSX5, ST6GALNAC2, ST6GALNAC5, ST8SIA4, STAC, STAG3, STAMBP, STAP1, STAR, STARD13, STARD3NL, STARD5, STAT2, STAT3, STING1, STIP1, STK26, STK3, STK32A, STK38L, STMN2, STMN3, STMP1, STN1, STON1, STPG1, STRADA, STRAP, STX18, STX6, STXBP1, SUB1, SULT4A1, SUMF2, SUMO1, SUPT16H, SUPT4H1, SUPV3L1, SURF6, SUSD2, SUV39H1, SV2B, SVIL, SVOP, SWAP70, SYNC, SYNE2, SYNPR, SYS1, SYT4, TADA1, TADA2A, TADA3, TAF11, TAF8, TATDN3, TAX1BP1, TBC1D1, TBC1D13, TBC1D9B, TBCC, TBCCD1, TBCEL, TBX21, TBXA2R, TCAF1, TCAP, TCEANC2, TCF7, TCFL5, TCHHL1, TCP11, TCTA, TCTN1, TDG, TDP2, TEAD3, TECTB, TEKT5, TEKTL1, TERF2IP, TEX38, TFAP2C, TFB1M, TFB2M, TFCP2, TFCP2L1, TFDP2, TFE3, TFEC, TGDS, TGFB3, TGFBR2, TGFBRAP1, TGOLN2, THBD, THBS1, THRA, THSD7A, THUMPD2, TICAM2, TICRR, TIMP4, TIPE2, TJP2, TLCD5, TLE3, TLK2, TLR2, TMBIM1, TMBIM6, TMC6, TMCC2, TMCO1, TMCO5A, TMED10, TMED3, TMED5, TMEM106B, TMEM106C, TMEM117, TMEM119, TMEM129, TMEM140, TMEM145, TMEM150A, TMEM161A, TMEM169, TMEM176B, TMEM184C, TMEM214, TMEM215, TMEM218, TMEM229B, TMEM231, TMEM35A, TMEM35B, TMEM43, TMEM62, TMEM63A, TMEM81, TMEM86A, TMEM87A, TMEM97, TMLHE, TMOD1, TMPRSS2, TMTC4, TMX1, TMX3, TNFAIP1, TNFAIP8, TNFRSF1B, TNFRSF25, TNFSF18, TNK1, TNNT2, TNS1, TOB2, TOLLIP, TOM1, TOM1L1, TOMM34, TOP3A, TOR1A, TOR1AIP2, TOX, TP53BP2, TP53RK, TP63, TPK1, TPM2, TPM4, TRABD, TRAF1, TRAF3, TRAF5, TRAIP, TRANK1, TRAPPC11, TRAPPC2L, TRAPPC3, TRIM32, TRIM52, TRIP12, TRIQK, TRMT10A, TRMT10B, TRNT1, TRPA1, TRUB2, TSC22D2, TSEN15, TSEN54, TSGA13, TSLIG1, TSLIG3A, TSPAN13, TSPAN14, TSPAN33, TSPYL4, TSR1, TTC14, TTC19, TTC22, TTC3, TTC9C, TTF2, TTLL11, TTLL12, TTR, TUBAL3, TUFT1, TULP4, TUT4, TXNDC15, TXNL4B, TXNRD1, TYK2, UBA2, UBAC2, UBD, UBE2A, UBE2B, UBE2E3, UBE2G1, UBE2G2, UBE2N, UBE2W, UBE2Z, UBE3C, UBE4B, UBL3, UBL4B, UBLCP1, UBR5, UBR7, UHRF1, ULK1, UNC119, UNC13B, UNC45B, UNC5A, UNG, UPF3A, UQCC2, USH2A, USP12, USP14, USP20, USP28, USP4, USP48, USP54, USP9Y, UTP15, UTP23, UTP6, VAMP3, VAPA, VAT1, VAT1L, VAV3, VEGFB, VEZF1, VIP, VIPAS39, VMP1, VNN1, VNN2, VPS26B, VPS26C, VPS33A, VPS45, VPS4A, VPS52, VSNL1, VSTM1, VSTM2A, VSTM2L, VTCN1, WAPL, WBP2NL, WDR1, WDR4, WDR48, WDR6, WEE1, WFIKKN2, WIPF1, WNT16, WNT2, WSB2, WWP2, WWTR1, XDH, YAP1, YARS2, YEATS2, YES1, YIPF2, YIPF3, YIPF6, YJU2, YPEL1, YPEL5, YTHDC1, YTHDF1, YTHDF3, YWHAB, ZACN, ZAR1, ZBTB16, ZBTB21, ZBTB43, ZBTB6, ZC3H18, ZC4H2, ZCCHC3, ZDHHC16, ZDHHC2, ZDHHC20, ZFAND4, ZFAND5, ZFP3, ZFX, ZFYVE27, ZGPAT, ZHX1, ZIC2, ZMAT2, ZMIZ2, ZMYM3, ZMYND8, ZNF135, ZNF19, ZNF226, ZNF266, ZNF3, ZNF341, ZNF345, ZNF362, ZNF385A, ZNF391, ZNF395, ZNF423, ZNF438, ZNF512, ZNF570, ZNF674, ZNF677, ZNF75A, ZNF75D, ZSCAN2, ZWILCH, ZWINT, ZYG11B

Column: pone.0249406.s001.xlsx-544a-Unnamed_2
Genes (828): ABAT, ABCA4, ABCA9, ABCD3, ABCE1, ABCG4, ABHD10, ABHD6, ABITRAM, ACRV1, ACSF2, ACTR2, ADAT1, ADCYAP1, ADGRD1, ADGRL4, ADH6, ADIG, ADPRHL1, ADSS2, AGFG1, AGGF1, AGL, AGPAT5, AHCTF1, AHCYL1, AK2, AKIRIN1, ALDH5A1, ALDH8A1, ALG8, ALKBH2, ALOX12, AMDHD1, AMMECR1, ANKFN1, ANKIB1, ANKRD26, ANKRD40, ANKRD55, ANKRD6, ANP32E, ANTXR2, ANXA7, AOX1, AP3M1, AP3M2, AP5M1, APLF, AQP4, ARHGAP12, ARHGAP30, ARIH1, ARL5A, ARLN, ARMCX3, ARPC5, ARSB, ASB11, ASB3, ASH1L, ASPN, ATIC, ATOH1, ATP1A2, ATP2B1, ATP6V0A1, ATP6V1A, ATP6V1B1, ATP6V1E2, ATXN7L3B, AZIN1, BATF3, BAX, BAZ2A, BCAT1, BCL10, BIRC5, BMPER, BRAF, BRD3, BTAF1, BTBD1, BTG3, C1QTNF3, C1orf216, C7, CA13, CAB39, CACNB3, CALCOCO2, CALCRL, CAMK2D, CAPN6, CAPZB, CASK, CAV3, CAVIN2, CAVIN4, CBR4, CCDC127, CCDC32, CCDC43, CCL22, CCL24, CCN1, CCNB1IP1, CCNB3, CCND3, CCNI2, CCNT2, CCR4, CCSER1, CD19, CD1A, CD200R1, CD247, CD3D, CD44, CD47, CD58, CD86, CDC27, CDC7, CDCA7, CDS2, CENPI, CENPK, CENPN, CEP97, CEPT1, CGGBP1, CGRRF1, CHEK1, CHIC2, CHMP2B, CHORDC1, CHRAC1, CHRNA1, CHUK, CIAO1, CIMAP3, CLDN12, CLDN15, CLEC1A, CLHC1, CLIP1, CLK4, CNEP1R1, CNIH1, CNKSR3, CNN3, CNR2, COBL, COG5, COL3A1, COL5A3, COL8A1, COMMD8, COX7A2L, CPA3, CPEB3, CPEB4, CPM, CPSF6, CPT2, CREBL2, CREBRF, CRIPT, CRIPTO, CRISP3, CRISPLD2, CSN2, CSN3, CSNK1G3, CSPG4, CSTF2, CSTF2T, CTTNBP2NL, CXCL12, CXCL14, CXCL3, CXCL6, CYLD, CYP3A5, CYSLTR2, DAZL, DBH, DBNDD1, DBNL, DCK, DCLK1, DCN, DCP1A, DDAH1, DDHD2, DDIT4L, DDX50, DECR2, DENND10, DENND2C, DGKB, DHX34, DHX40, DKK3, DLX4, DNAJA2, DNM1L, DNMBP, DOCK8, DOCK9, DOHH, DPT, DPYS, DR1, DRC4, DRG1, DSC1, DSG1, DUSP3, DYNLT3, EBAG9, EDC4, EDEM2, EHHADH, EIF4G2, ELAC2, ELAVL4, ELK4, ELOC, ELOVL5, ELP5, ENC1, ENDOD1, ENDOU, ENKUR, ENPEP, ENPP1, EPAS1, EPC2, ERO1A, ERRFI1, ESM1, ETF1, EXOC5, EXTL2, F13B, F2RL2, FAM117B, FAM124B, FAM149B1, FAM168B, FAM177A1, FAM184B, FAM204A, FAM3C, FANCI, FAR1, FAR2, FBLIM1, FBXL16, FBXL3, FBXO47, FBXO7, FEN1, FGD3, FGF11, FIBIN, FITM2, FKRP, FLRT3, FMR1, FNBP1L, FPGT, FRMD6, FTO, FUBP3, FUNDC2, FUT1, GABRB3, GAD1, GAPT, GATA2, GATB, GATM, GBE1, GBP4, GBP6, GCA, GDAP1, GDPGP1, GEM, GGCT, GGCX, GGT6, GHITM, GHRHR, GLTP, GLUL, GMFB, GNAI1, GNAT1, GNG4, GNPDA2, GNPTG, GNS, GPHN, GPN1, GPR137C, GPRC5D, GRHL1, GRIA2, GRPEL2, GSPT1, GTF3C2, H1-3, HAO1, HBS1L, HCFC2, HEATR1, HEATR3, HELLS, HERPUD2, HES6, HHIP, HINFP, HLCS, HNRNPH3, HNRNPU, HORMAD1, HOXA10, HSD17B12, HSD17B6, HSF4, HSP90AA1, HSPA13, HSPB6, HUS1, ID3, IDH3A, IER3IP1, IFI44L, IFNAR1, IFNAR2, IGF2BP3, IL17A, IL1A, IL1RN, IL37, IL6R, ING2, INTS4, IQGAP1, IRAG1, ISM1, ITGA3, ITGA6, ITM2B, IZUMO3, JCHAIN, JKAMP, JMJD6, JPH1, KBTBD2, KCNA2, KCNA4, KCNAB3, KCNJ10, KCNJ16, KCNJ2, KCNK17, KCTD11, KCTD18, KCTD20, KCTD9, KDR, KHNYN, KIAA1143, KIFAP3, KIFBP, KLF11, KLF5, KLHL27, KLHL31, KLHL7, KLKB1, KRT25, KRT80, LACC1, LAT, LATS1, LBH, LCORL, LDHA, LGMN, LHFPL4, LITAF, LMNTD2, LPAR5, LRIG3, LSS, LUC7L3, LYG2, LYPLAL1, MAGEE2, MAK16, MAL, MAL2, MAN2A2, MAP3K1, MAP3K7, MAPK8, MARCHF3, MARCKS, MATN2, MBLAC2, MC2R, MCFD2, MED10, MED4, MEF2A, MEST, METAP1, MFAP3, MFSD1, MIER1, MKNK1, MME, MOCS2, MOSPD1, MPZL3, MRGPRF, MRM2, MRPL49, MRPL53, MRPS28, MRS2, MSANTD4, MSH3, MTCL1, MTDH, MTF1, MTSS1, MUC15, MYC, MYO7A, MYOC, NAA50, NAB1, NAIP, NAP1L5, NAT1, NBEAL1, NCALD, NCAPD2, NCEH1, NCOA4, NCOA7, NDC1, NDFIP2, NDP, NDUFB11, NEDD1, NEIL1, NEUROD6, NFS1, NHLRC2, NKD1, NMT2, NOL4, NOL6, NOL8, NOP56, NPEPPS, NPPC, NPY1R, NRBP2, NSL1, NSUN3, NT5C2, NWD1, NXN, OCIAD1, OGN, OR12D2, ORC2, ORC5, ORMDL1, OTOGL, OVGP1, P2RY13, P4HA2, PAEP, PAH, PALM2AKAP2, PAQR3, PBLD, PCDH18, PCGF5, PCLAF, PCMTD2, PDE12, PDE6C, PDGFRA, PDYN, PELI1, PEX26, PEX5, PFDN4, PGAM1, PHAX, PHKG1, PHYH, PHYHIP, PICK1, PID1, PIGM, PIGY, PIPOX, PITPNB, PLAAT1, PLCXD3, PLEKHB2, PLIN2, PLN, PLOD2, PLP1, PLPP7, PLPPR2, PLSCR4, PMP2, PNMA2, PNRC2, POLI, POLK, POLR1F, POLR2K, POLR3F, POU2AF1, PPFIA4, PPIE, PPIL1, PPM1K, PPP1R16B, PPP1R3C, PRCP, PRDM1, PRKAA1, PRKAG1, PRKCB, PRNP, PRP4K, PRRC1, PRSS16, PRSS35, PRUNE2, PSORS1C2, PSTPIP2, PTGER4, PTPRM, PTPRU, PUS7, PYROXD1, RAB1A, RAB29, RAB33B, RAB37, RABGAP1L, RAD1, RAD51, RANBP9, RANGRF, RAP1B, RAP2C, RASEF, RBBP5, RBM43, RBMS1, RCBTB2, RCHY1, RDH12, RDH14, RDH5, RDX, RECQL, REEP5, RERG, RFK, RFX6, RGS10, RHBDD1, RHOB, RHOBTB2, RHOJ, RHOT1, RHPN2, RICTOR, RIOK3, RIPK4, RMDN3, RMND1, RNF10, RNF111, RNF14, RNF144B, RNF19A, RO60, RPE65, RPGRIP1L, RPL15, RPL32, RPL35, RPP14, RPP25L, RPRD1A, RPS26, RRAGC, RRP8, RSRP1, RUNX1T1, S1PR1, SALL2, SAMD12, SAR1B, SBSPON, SCARB2, SCEL, SCN4B, SCOC, SCRN1, SCRN3, SDR39U1, SEC24A, SEC24B, SEMA6D, SENP7, SERTAD4, SF3B1, SHC1, SHE, SHOC2, SIAH1, SIKE1, SIX1, SIX3, SKA3, SKAP2, SLC10A1, SLC10A4, SLC11A2, SLC17A6, SLC25A12, SLC25A15, SLC25A24, SLC25A30, SLC25A31, SLC25A38, SLC25A4, SLC27A2, SLC27A6, SLC28A3, SLC2A3, SLC35A3, SLC35A5, SLC38A10, SLC38A11, SLC38A2, SLC39A9, SLC46A3, SLC4A7, SLC71A1, SLC71A2, SMAD2, SMAD4, SMAD5, SMG1, SMPX, SNAPIN, SNU13, SNX10, SPART, SPATS2, SPOCK2, SPRED1, SPRY2, SPTY2D1, SREK1, SRPX2, SRSF6, SS18, SSB, ST13, ST6GALNAC2, STAR, STARD13, STARD5, STAT2, STK38L, STMP1, STN1, STON1, STRN3, STX7, SUB1, SUCLA2, SUCLG2, SULT2A1, SYNPR, SYT11, SYT13, TAT, TAX1BP1, TBC1D19, TBCC, TBPL1, TCAF1, TCEAL1, TCP11L2, TDRD6, TECTB, TEK, TEKTL1, TENT5B, TFAP2C, TFCP2, TGDS, TGFB2, TGFBR2, THAP2, THEM4, THSD4, TMBIM4, TMEM106B, TMEM144, TMEM168, TMEM170A, TMEM215, TMEM216, TMEM220, TMEM41B, TMEM50B, TMEM51, TNFSF8, TNS1, TOMM20, TPK1, TRAF5, TRAPPC11, TRAPPC12, TRIM2, TRIM32, TRIM52, TRMT10A, TRMT5, TRPS1, TSEN2, TSKU, TSLIG3A, TSPYL1, TTC14, TTC19, TTC22, TTC3, TTLL11, TVP23B, TWSG1, UBA2, UBE2A, UBE2D2, UBE2N, UBE2Z, UBN2, UBR3, UBR5, UEVLD, UGDH, UGT8, ULK2, UPK1B, UQCRC2, USP12, USP33, USP46, UTP11, VAMP1, VAMP4, VMA21, VMA22, VPS26A, VSTM2A, VTI1A, WDR75, WFIKKN2, WIF1, WNT16, XPO1, XRN2, YIPF6, ZAR1, ZBTB21, ZBTB43, ZCCHC10, ZCCHC3, ZFP36L1, ZIC2, ZMYM4, ZMYM5, ZMYND11, ZMYND8, ZNF142, ZNF148, ZNF181, ZNF263, ZNF3, ZNF32, ZNF34, ZNF350, ZNF367, ZNF391, ZNF45, ZNF527, ZNF565, ZNF583, ZNF621, ZNF750, ZNF75D, ZNF830, ZWINT

Column: pone.0249406.s001.xlsx-551a-Unnamed_1
Genes (401): ABCA9, ABCD4, ABHD17A, ACADS, ACIN1, ACP3, ADD2, ADGRD1, AGGF1, ALDH1L1, ALDH3A2, ALG11, ALPK2, ANGPT2, ANTXR2, AP1M1, AP3M2, AP5Z1, ARHGEF19, ARHGEF7, ARL11, ARPC1B, ATP1A2, ATP6AP1, B3GLCT, B3GNT2, BAG4, BARD1, BAZ1B, BCAM, BCL2L11, BCL7B, BFAR, BRD9, BTC, CALHM2, CAMSAP1, CARNS1, CASKIN2, CAVIN1, CBS, CCAR2, CCDC116, CCDC124, CCDC69, CCDC88C, CCHCR1, CCNB2, CCR1, CD1A, CD302, CD86, CD99L2, CDK18, CDKN1A, CDNF, CERS2, CHAF1B, CHD2, CHMP1A, CHMP3, CHMP4B, CHN1, CHPF, CHRND, CLSTN3, CNKSR3, COTL1, COX19, CREB3L1, CRISP3, CTSD, CWC25, CYB5A, DCAF4, DDB1, DDIT3, DDX21, DIP2B, DNAH2, DNAJB1, DOHH, DOK4, DOK6, DOLPP1, DPF2, DPYSL5, DSG1, DTX1, DUSP18, EEF1AKMT1, EFNA1, EFNB1, ELMO2, ELP3, EMILIN1, EMILIN2, ENTPD8, EPAS1, EPS15L1, ERBB3, ERLIN2, ESRRA, EXOC6, FADS2, FAM161A, FAM167B, FAR2, FBLIM1, FBXO47, FBXW8, FCHO2, FCHSD1, FGF2, FGFR1, FMNL3, FRMD8, FTSJ1, FZD1, GADD45B, GAK, GALNT16, GATD1, GCK, GDAP1L1, GFAP, GFER, GGA1, GGT5, GID8, GIN1, GINS4, GJB3, GLYR1, GMDS, GMEB2, GON4L, GPC1, GTF2H5, H1-4, H2AJ, H2BC21, HABP4, HCLS1, HEYL, HLCS, HMGN2, HMGXB3, HNRNPUL1, HPS4, HRC, HSPB8, HTRA3, IER2, IER3, IFNAR1, IFNGR1, IGF2, IL1B, IMP4, INPPL1, INTS1, IQCE, ITGA7, ITM2C, JDP2, KANK3, KCNA5, KCTD5, KCTD7, KDM4A, KDM6B, KLHL29, KRT35, LAT, LDLR, LENG8, LGI4, LIF, LIPE, LIX1, LPIN3, LRRC3, LSM4, LSS, LTBP3, LTO1, M6PR, MAD1L1, MAFG, MALL, MAP1A, MAPK14, MAPK8IP2, MAPK8IP3, MARCHF3, MARK2, MBOAT7, MC2R, MCOLN1, MED15, MEN1, METTL15, MIA3, MID1IP1, MKNK1, MLPH, MLST8, MMP11, MOCS2, MRAS, MRPL53, MRPS2, MRTFB, MVK, MYL6B, MYO1A, MYO1D, NAPA, NAPG, NCOR1, NDRG1, NDUFAF6, NEU3, NFIB, NGFR, NLRC5, NMNAT2, NONO, NPC1, NR2C2, NR2C2AP, NRBP2, NSG2, NUDT7, OASL, ORMDL3, OTULIN, OVOL1, P2RX6, P3H3, PACSIN1, PDGFB, PEX11A, PFKFB3, PGM5, PHACTR1, PHYHIP, PIGN, PIP5K1A, PITX3, PKM, PLA2G12A, PLIN1, PMVK, PNCK, PNMA8A, POLL, POLR3GL, POLR3H, POMT1, PPP1R16B, PPP5C, PRMT2, PRPF19, PRRG2, PSAPL1, PSMD4, PTDSS1, PTPN5, PTPRS, PUDP, PWP2, RAB6A, RABEP2, RAD51, RALB, RASEF, RASSF1, RASSF5, RBM14, RCE1, RCSD1, RDH13, REEP2, RELT, RETREG2, RFC5, RNF183, RNF25, RNF44, RPA2, RPAP2, RPS26, RRBP1, RSAD2, S100A14, S100A16, SALL2, SCAMP4, SCFD2, SCN4B, SERPINB2, SGSM3, SGTA, SHB, SIDT2, SIRT4, SLA, SLAIN1, SLC12A7, SLC17A9, SLC1A1, SLC25A29, SLC25A51, SLC28A1, SLC38A12, SLC5A12, SLC8B1, SMARCA2, SNAPC1, SNAPC4, SNRPD3, SNX20, SNX22, SOX10, SPDEF, SPECC1L, SPIN1, SPOCK2, SRD5A1, STARD7, STAT3, STIMATE, STK24, STRAP, STX4, STXBP1, SYBU, SYNPR, TAF8, TAPBPL, TAT, TBC1D14, TBC1D16, TCN2, TEAD3, TFAP4, TGDS, TGFBRAP1, THTPA, TMEM100, TMEM11, TMEM130, TMEM143, TMEM150A, TMEM229B, TMEM63A, TMEM68, TMEM9, TMEM9B, TNFSF13, TNS4, TOLLIP, TOX2, TPK1, TSPAN33, TUBAL3, TULP3, TXNL4A, UBAC1, UBE2J2, UBE2M, UCK1, UHRF1, URM1, USP20, USP22, VGLL4, VMA21, VPS26B, VPS26C, VPS53, WAC, WNK1, WTIP, WWP2, XKR8, YWHAG, ZAR1, ZC4H2, ZCCHC24, ZCCHC3, ZDHHC20, ZFAND2A, ZFAND4, ZFP36, ZFX, ZNF266, ZNF385A, ZNRF1
